Paper: PMC8815209
Gene lists read by software from the paper's tables and supplementary files (Rummagene). Names were converted to human gene symbols, whatever the organism studied; row order is not kept.

Column: 12885_2022_9251_MOESM4_ESM.xls-Table_S3-Table_S3_Differentially_expressed_genes_DEGs_correlated_with_macrophage_markers
Caption: Additional file 4. Gene sets enriched in TCGA-KIRC with high FCER1G expression
Genes (204): FOLR2, EFHD2, BIN2, TFR2, CD86, PTPN6, AOAH, NCF1, TLR8, NCF2, CD72, CD163, LPXN, CSF2RA, CLEC7A, FPR3, DOK2, FCGR2B, GMIP, DUSP10, FERMT3, NCF4, SLCO2B1, ALOX5AP, TLR7, SAMHD1, NLRC4, PTAFR, IKZF1, DOCK2, CEACAM21, CORO1A, CLEC4A, RHOG, ARHGAP30, LHFPL2, SLC15A3, FCGR2A, PTPN22, RASGRP4, VSIG4, HLA-DRA, LAT2, LCP2, TASL, SIRPB2, CD33, PLEKHO2, CPS1, MYO1F, CD180, DOK3, CASP1, LPAR5, FCER1G, HLA-DMB, LILRA6, NLRP3, RNF130, CD37, LSP1, ADH4, LILRB2, SNX20, TNFSF8, MS4A7, UNC93B1, C1orf162, MGAT1, CYBB, SIGLEC9, CD300LF, SIGLEC10, EBI3, TLR6, IL21R, LILRB4, CTSS, PLEKHO1, STAC3, CSF1R, SPI1, PTPRC, GC, SH3BP1, C5AR1, RGS18, CD53, HK3, BTK, GNB4, GPR34, SELPLG, HLA-DPB1, SLC43A3, ADAM8, ALB, IGSF6, APOC1, NFAM1, PILRA, SIGLEC1, GIMAP2, MNDA, RGS10, CSF3R, WAS, CSF1, TLR2, LY86, APOC3, P2RY13, IL2RA, C3AR1, RGS19, LCP1, GNA15, SLC37A2, TPM3, CSTA, C1QC, TRPV2, AIF1, SLC38A3, MS4A6A, LST1, FCGR1A, LAPTM5, CD14, CD84, DEF6, GAL3ST4, FPR1, FCGR3A, CD300LB, SLC27A5, LILRA1, GPR65, C1QB, RNASE6, MARCKS, HCST, TBXAS1, ARRB2, ASGR1, IL10RA, LILRB1, BATF, FAM78A, PON3, SDS, LILRA2, PARVG, EVI2A, TNFSF13B, TNFRSF1B, HCLS1, VAV1, C5, HCK, OSCAR, RAC2, CD4, SLC1A3, HRG, NCKAP1L, CTSZ, FMNL1, TREM2, SLAMF8, GPSM3, IGSF21, MAN2B1, EMB, SIGLEC8, PLB1, TRPM2, PLEK, SASH3, GPR183, ANG, STX11, CDO1, EVI2B, TYROBP, CYTH4, LAIR1, TIPE2, MS4A4A, HPX, AHSG, HLA-DQA1, DGAT2, ITGB2, LGALS9, LYN, TTR, C1QA, DOK1, ARL11, MPEG1, MSR1, PLXNC1, LILRB3

Column: 12885_2022_9251_MOESM4_ESM.xls-Table_S3-Unnamed_4
Caption: Additional file 4. Gene sets enriched in TCGA-KIRC with high FCER1G expression
Genes (123): LRRC23, RPL37, RPGRIP1L, C17orf58, CWC15, NOPCHAP1, SNRPF, ZNF354A, TMCC1, RPL38, PARL, CCDC127, IKBIP, RPS20, IFT25, CFDP1, CAPZA1, HSD3B7, PSMA1, MRPL17, PDCD6, MPV17, VPS33A, RNF181, RPL28, CLMB, TBCA, DTX2, ARPC3, HM13, STX4, TSLIG1, RPL36A, RNF135, TBK1, MXD3, TPRKB, GM2A, RBIS, INO80C, HCST, IPMK, LGALS9, TNFSF9, SNRPA, GNL2, HARS1, CASP8, CARD16, CD68, DDX19B, RPF2, NME3, ZNF18, CASP4, PDCD5, CTNNBL1, DPCD, DEGS1, ZNF487, CUTC, PRPF31, KRTCAP2, AP3S1, PA2G4, TMSB10, PRR7, CNPY2, CCM2, IL10RB, TREM2, SEC61G, PSMF1, SNRPE, EFNA3, CBX3, CSNK2B, SRD5A3, ATG12, ISG20, DGUOK, CDK7, PYCARD, STAC3, OBI1, RNF149, ORAI3, SCNM1, GEMIN7, ZC3HC1, BID, NUDT1, SNX10, CIRSR, NMI, C19orf33, POLR2H, NOP16, ERCC5, FKBP11, RGS10, MRPL22, FCER1G, VKORC1, NANS, EIF4EBP3, CFAP96, FBXO6, EDEM2, SH3BGRL3, RBM34, MITD1, PILRA, EXOSC5, SPC25, THOC6, PCGF1, PTRH2, ANKHD1-EIF4EBP3, ARPC5, DNA2, SSBP1, WDR75

Column: 12885_2022_9251_MOESM4_ESM.xls-Table_S3-Unnamed_8
Caption: Additional file 4. Gene sets enriched in TCGA-KIRC with high FCER1G expression
Genes (523): ARHGAP25, PLXNC1, IFIH1, OPRL1, CLEC5A, STAT4, CCR2, CASS4, LYZ, CSF2RA, TAP2, VAMP5, PARVG, HLA-B, PTPN7, SPN, ABI3, CSF3R, ERAP1, PTPRE, TMED2, CD86, HCST, ARHGAP30, GNB4, KBTBD8, ALOX5, APOL6, DAPP1, NFE2L3, PTPRC, SIGLEC10, SH3BP1, PRAM1, CLEC4A, NKG7, P2RY10, BIN2, CIMAP1B, FXYD5, NFAM1, HLA-DMB, CD69, EVI2B, ADPGK, TASL, C16orf54, UBASH3A, IPMK, SLC15A3, HK3, CCL5, SNX20, RNF166, DCLRE1B, SERPINB9, CKLF, SLA2, CYTH4, DPP9, RASGRP4, LPXN, CXCR3, IFNGR2, P2RY12, RCSD1, CD96, FAM78A, SEL1L3, IL17RA, NCF2, PTAFR, APBB1IP, CD40, IKZF1, ITGB2, IL10RB, ZNF267, GRK6, CD300A, OAS1, SP100, HMOX1, CD38, CD37, MS4A7, SIGLEC8, APOBEC3D, JAK3, GPR82, P2RY13, TNFRSF18, LILRB3, PLEKHO1, STK10, CSTA, ACTR3, TMEM71, GAL3ST4, AXL, IL15RA, LMAN2, HM13, CD27, MYO1F, LGALS9, LIPA, DOK1, CTSZ, STX11, DUSP10, FCGR2C, TRPV2, SH2D2A, ZBP1, CD3D, C5AR1, NUP62, MCM5, CEP170, CRLF3, REEP4, LILRA5, IRF8, BID, SLAMF7, SLAMF6, LY96, HLA-DMA, C19orf38, MSR1, SLA, IRF7, SLAMF1, CD52, WDFY4, LILRB4, C1orf162, AKNA, TNFSF8, IL2RB, CLIC1, MAP4K1, IFI16, LSP1, APOBEC3G, ALOX5AP, RGS19, SLAMF8, APOBEC3C, ITGAL, NLRC4, BIRC3, LHFPL2, TREM2, RNASE6, PRF1, SH3KBP1, CYRIA, FBXO6, OGFR, TNFRSF1B, CXCL9, TBC1D10C, GNA13, CCR7, GZMA, IL18BP, EVI2A, TNFSF13B, HLA-DPA1, AIF1, DTX2, KLHL6, BCL2A1, VAV1, ARPC1B, DEF6, IL12RB1, GNGT2, PSTPIP1, IL16, GPR34, PARP9, PYCARD, SASH3, RP2, TIGIT, EMP3, IL7, LILRB2, RFC2, IFNGR1, PSMB10, SLC41A2, HCK, CD3E, TRIM22, PSMB8, C1QC, FMNL1, ARHGAP15, CSF2RB, PIK3R5, HLA-DQA1, NFATC2, OSCAR, RGS18, ITK, RCN1, FGR, CD2, ST3GAL5, PLB1, TRPM2, LY9, TSPAN4, P2RX7, SP110, EPSTI1, C3, IKBIP, LAIR1, FCGR2B, LILRA4, FCGR2A, CNPY3, HLA-DRB5, LAX1, TLR10, PTPN6, CEACAM21, CCR5, PRDX4, PYHIN1, TLR6, CYBB, SPI1, SIRPB2, RAC2, GIMAP2, ETV7, NOD2, SLFN11, GPSM3, HLA-DPB1, CASP4, CD72, BATF, CD53, PARP8, EEIG2, BTN3A3, IKZF3, SIRPB1, MICB, TLR7, GMFG, TMC8, GPR171, EFHD2, TYMP, PLD4, IRF1, STK4, UNC13D, IL4I1, CSF1, HLA-DQB1, ARL11, SIPA1, FOLR2, TAGLN2, NLRP3, NAIP, HLA-DOB, CXCL10, SLC1A3, ITGAX, ICAM1, CD33, LILRA1, RNF149, IL7R, TUBA1B, TIPE2, CARD9, PLCB2, DOK3, LST1, CXCL11, BTN3A1, SLC9A9, RHOH, RELB, LCP1, GIMAP4, DOCK2, FCGR1A, IGSF6, RELT, RASSF3, NCF1, UBE2L6, LILRA2, HCLS1, PSMB9, BTN3A2, FERMT3, ARHGAP22, CTSS, C3AR1, PILRA, OASL, SNAI3, EMB, CD200R1, TRAF3IP3, SIRPG, CD14, CD3G, PLEKHO2, C1QA, VCAM1, PLA2G7, TRIM21, ARHGAP9, NFKBIE, LAT2, SERPINB1, TLR2, IGSF21, DNASE2, HSD3B7, INPP5D, RGS1, CD300C, PLEK, GZMK, GNA15, EBI3, FPR3, SERPINB8, CCL4, GAB3, LCK, CYLD, FCER1G, GBP2, CD4, CORO1C, TAP1, ZNF831, P4HA1, ICAM3, TRADD, NMI, LIMD2, HLA-F, SAP30, IFI35, IL2RA, CRTAM, TXNDC12, BTK, CASP1, NRAS, LYN, MS4A4A, THEMIS, FAS, GM2A, MGAT1, ADAP2, RUNX3, CD247, GBP5, LPAR5, SLC37A2, SIGLEC7, GPR65, PDCD1, CD48, CAPZA1, RGS10, ARRB2, CARD16, EOMES, SELPLG, TAPBP, MS4A6A, PPT1, GRAP2, ADAM28, CSF1R, RHOG, ADAM8, EMILIN2, PLAUR, WIPF1, CD8B, MNDA, STAC3, CLEC9A, C5orf15, WAS, GFI1, HLA-DRA, DTX3L, LAG3, CD180, LILRB1, GLIPR2, LAPTM5, FKBP15, CD300LB, SLCO2B1, CYBA, LILRA6, BTN2A2, NECAP2, TNFAIP8, RHBDF2, CMPK2, CORO1A, ZMYND15, SLC30A7, DPEP2, TLR8, IL24, CD300E, DAGLB, ADCY7, GAPT, SAMHD1, CD84, ITGA4, LCP2, PTPN22, PARP14, TRAFD1, IL21R, STX6, CD101, RNF130, MPEG1, RIN3, FPR1, SDC3, GMIP, CCDC88B, GZMM, CXCR6, CD163, RAB8B, PSTPIP2, LYL1, CD8A, STX4, TNFAIP3, IFNAR2, FOXP3, HLA-DRB1, TPM3, PABPC4, DHRS9, CD300LF, GBP1, CXCL16, ARPC5, CD244, CLIC2, ADPRS, SMAP2, CST7, GPR183, CD74, CX3CR1, SIGLEC9, TMSB10, TRAT1, HLA-A, NCF4, VSIG4, SIGLEC1, SLC11A1, UNC93B1, CD6, CD40LG, RAB32, CLEC12A, AOAH, C1QB, CXCR4, MAN2B1, LY86, HVCN1, RASAL3, SH2D1A, CLEC7A, DOK2, MARCKS, TBXAS1, NAGK, FCGR3A, RASSF5, TNFRSF9, TYROBP, S1PR4, NCKAP1L, SIT1, CSGALNACT2, MYO1G, IRF4, CSK, CD5, SLC16A3, IL10RA, SP140, IL2RG, FASLG, SH3BGRL3, OAS2

Column: 12885_2022_9251_MOESM4_ESM.xls-Table_S3-Unnamed_12
Caption: Additional file 4. Gene sets enriched in TCGA-KIRC with high FCER1G expression
Genes (229): SFMBT2, LILRB3, SIGLEC9, RELT, CTSZ, HCK, GPSM3, CSF1R, AOAH, C1QB, EBI3, CCL18, UNC13D, PILRA, LILRB2, ADCY7, RCSD1, CLEC7A, LYN, GPR183, ITGA4, SIPA1, CD84, MYO1F, VAV1, LCP1, SIGLEC10, EMB, LAPTM5, ITGB2, PLCB2, FCGR1A, RIN3, CD300C, EEIG2, ARRB2, FAM78A, GPR34, SLCO2B1, PLXNC1, TASL, MPEG1, MS4A6A, HLA-DMB, PARVG, FCER1G, TNFSF8, CTSS, LCP2, CSF2RB, AIF1, CD53, RGS18, RAB8B, CD163L1, IL17RA, PTPN6, FGD2, ITGAX, LILRB5, EHBP1L1, P2RY13, C5AR1, ADAP2, CD37, SIRPB2, LILRA1, SMAP2, AXL, EMILIN2, PREX1, DISC1, TRPM2, CSF3R, OSCAR, FKBP15, LILRB4, FCGR3A, HK3, TUBA1B, GPR82, BEST1, LILRB1, CD163, TLR6, GNA15, RECQL, CLEC4A, NCKAP1L, MNDA, LHFPL2, LRRK1, GNA13, SIRPB1, PTPRC, RASA3, SIGLEC1, OSMR, MSR1, SH3BP1, SELPLG, NFAM1, IL21R, SNX20, EVI2A, CEP170, PTPN22, LY86, BTK, MGAT1, C3AR1, MYOF, KIF21B, MYO9B, HLA-DRA, SLC15A3, GNB4, IKZF1, GM2A, C1orf162, PLA2G7, KLHL6, NLRP3, LPAR5, WDFY4, ALOX5AP, CD14, LPXN, DOCK2, VSIG4, ADAM8, CD4, MYO1G, LILRA6, DPEP2, SASH3, MS4A4A, SLAMF8, FOLR2, CSF2RA, CD180, ADAM28, NCF2, ARHGAP22, RGS19, LAT2, DOK3, GPR65, TBC1D2B, BMP2K, TREM2, STAC3, ARHGAP30, SAMHD1, CASS4, RNASE6, PLEKHO2, GMIP, SLC1A3, LIPA, IL2RA, MAN2B1, TLR2, EVI2B, HCLS1, IL10RA, ABI3, NCF1, CYTH4, SLC11A1, CXCL16, PLB1, NLRC4, CSGALNACT2, FCGR2A, NCF4, TYROBP, UNC93B1, IGSF6, LGALS9, CLEC5A, WAS, SPI1, FCGR2B, TLR8, PLEK, DOK1, MS4A7, CD86, TLR7, TNFRSF1B, DOK2, FERMT3, IGSF21, NEK6, CYBB, RASGRP4, SLC37A2, DEF6, CD33, TRPV2, CEACAM21, PTAFR, SLA, P2RX7, STK10, GAL3ST4, ASCC3, FMNL1, FPR1, STAB1, FPR3, INPP5D, CD72, NAIP, CD300LF, LAIR1, ARL11, GAB3, C1QC, TNFSF13B, TBXAS1, SIGLEC8, IRF8, SDC3, LILRA2, PIK3R5, HMOX1, C1QA

Column: 12885_2022_9251_MOESM4_ESM.xls-Table_S3-Unnamed_16
Caption: Additional file 4. Gene sets enriched in TCGA-KIRC with high FCER1G expression
Genes (400): CYTH4, CD5, CLEC12A, RGS19, CSK, PARVG, P2RY13, RELT, SLA, SFMBT2, DOK2, ANKRD44, RASA3, SIGLEC8, DOCK10, FRYL, CD180, VSIG4, RHOG, TLR7, CEP170, SP140, NCF4, TRIM22, GMIP, NLRP3, RFTN1, RUNX3, BMP2K, AXL, FCGR2C, STK10, CD300LF, TIPE2, FCGR2B, TBC1D2B, FCGR2A, STK4, LYL1, SH2B3, PTPRE, TRPV2, EBI3, HLA-DMB, CASS4, CEACAM21, ARHGEF6, SPN, IL2RB, CD74, SLCO2B1, CD14, CARD9, EMILIN2, MARCKS, SIGLEC9, ABI3, IL7R, FERMT3, CD163, SLFN5, MYO1G, GPR82, SMAP2, CCDC88A, PCDHGC3, CD72, OPRL1, BTN3A3, NFAM1, KLHL6, LAPTM5, PILRA, CD53, PLEKHO2, SIGLEC1, RGS10, PSTPIP1, RNF130, PTPN22, IKZF1, CSF1R, MYOF, NOD2, THEMIS, IL17RA, C5AR1, ICAM3, C1QB, SIGLEC10, APAF1, RIN3, DAGLB, CLEC5A, BIN2, CYBB, FMNL3, DAPP1, NECAP2, AKAP13, MS4A6A, ITK, CD247, CX3CR1, IFNGR1, C3, KIF21B, IL21R, C16orf54, LOXL3, MYO9B, KBTBD8, LPAR5, TLR10, SH3KBP1, LPXN, CD101, SLC15A3, ITGB2, STAC3, GBP5, HLA-DRB5, ITGAX, PIK3R5, CTSZ, NAIP, CXCR6, CD37, DIP2B, KCTD20, TBC1D10C, PLD4, TRIM14, HLA-DMA, SLC1A3, CSF3R, DPEP2, VAV1, GPR34, GFI1, FGR, DOCK2, LGALS9, CD244, SH3BP1, SLAMF7, LILRA1, CYRIA, CASP1, SIRPB2, TNFRSF1B, EVI2B, BTN2A2, TRPM2, FPR3, FCHSD2, HLA-DRA, LRRK1, MSR1, ZNF831, GNA13, ARHGAP27, PML, SIPA1, PLCB2, SASH3, FOXP3, CXCL16, HLA-DRB1, TRANK1, IL2RA, CYLD, CLEC4A, PLXNC1, SLAMF8, TLR8, NCKAP1L, TASL, C19orf38, OSCAR, PPT1, IRF8, INPP5D, PARP14, TLR3, SLFN11, LAT2, LST1, SLAMF1, AIF1, ZAP70, PTPN7, NUP62, LYN, GPR183, EMB, SPI1, RNASE6, CSF2RB, CD84, LAX1, ADCY7, UNC93B1, TLR6, IL16, NR3C1, ANO6, NLRC4, AOAH, RHOH, C3AR1, CCR2, NEK6, HLA-DQA1, TET3, NAGK, CLIC2, GIMAP2, YEATS2, MS4A7, BTN3A1, NFATC2, SNAI3, ALOX5, FGD2, GNA15, PARP8, PPP1R9B, WDFY4, TNFAIP3, HCK, SEL1L3, TYMP, TAP1, HCLS1, H6PD, CD48, SLC37A2, ST3GAL2, RASSF5, CD200R1, GAL3ST4, ZMYND15, RASGRP4, ARRB2, SAMHD1, WAS, CD86, PSTPIP2, RAC2, AKNA, LILRA6, EVI2A, CIITA, BIRC3, CCDC88B, OGFRL1, APOL6, HLA-DPA1, CSF1, RAB8B, PLEK, WIPF1, OAS3, TNFSF13B, NLRC3, CD96, HLA-DPB1, IGSF21, DPYSL2, RNF166, ASCC3, GNAI2, ARHGAP25, DOCK4, CD38, MYO1F, RASSF2, MGAT1, LILRB3, LYZ, MAN2B1, DTX3L, ARHGAP9, MAP4K1, MNDA, SETD7, CORO1A, TAPBP, FCER1G, CSF2RA, MS4A4A, SERPINB9, VENTX, LSP1, PTPRC, FCGR3A, CD300C, SELPLG, OAS2, RCSD1, GPR65, P2RX7, GAPT, DISC1, MPEG1, DEF6, WDR81, IL10RA, FGD6, CD4, SDC3, LILRB2, EEIG2, ITGAL, ARHGAP30, CTSS, FKBP15, TYROBP, TUBA1B, GNB4, ADAM28, ERAP1, LCP2, RECQL, DENND5A, HVCN1, ARL11, PLB1, PTPN6, P2RY10, CCR5, DOK1, TRAF3IP3, ADAP2, LAIR1, TNFSF8, ARHGAP22, LY86, GAB3, APOBEC3C, FPR1, NCF2, EHBP1L1, STARD3, GRAP2, GPSM3, IGSF6, LHFPL2, FOLR2, NCF1, JAK3, RHBDF2, VASH1, C1QA, CD6, LY9, SLFN12, STING1, HLA-DQB1, PLEKHO1, ZDHHC20, TBXAS1, UNC13D, C1QC, HK3, ZEB2, FMNL1, RGS1, DOK3, C1orf162, ALOX5AP, CD300LB, LIPA, ITGA4, TLR2, UBASH3A, ARHGAP26, RGS18, PTAFR, LILRB4, DOCK8, LCP1, LILRB1, BTK, STAB1, TREM2, SNX20, CRLF3, PREX1, PRAM1, CD33, LILRA2, CLEC7A, P2RY12, FCGR1A, RASAL3, TMC8, FAM78A, IL12RB1
